Paper: PMC13545443
Source: Rummagene, which extracts columns of genes from supplementary tables. Genes are given as human symbols even where the study used another organism, and not in the table's order.

Column: mmc2.docx-0-Gene
Genes (25): RNASE4, SERPINB1, CXCL3, LBP, PPIB, HP, ENPP3, PGLYRP1, FGA, CFH, C9, LRG1, PIGR, FGB, LPO, CLU, CD36, TF, LALBA, BTN1A1, RNASE1, AZGP1, CD14, CFB, CDH1
